Paper: PMC4556696
Source: Rummagene, which extracts columns of genes from supplementary tables. Genes are given as human symbols even where the study used another organism, and not in the table's order.

Column: pcbi.1004441.s010.xls-Human-gene_symbol
Caption: in Fig 2A. Additional information regarding the evidence supporting these loci is provided in **S2**  Mouse mirtron loci annotated and analyzed in this study.(XLS)  Click here for additional data file
Genes (425): RPS6KA4, TBL3, HLA-B, SYNGAP1, MCOLN1, DHX38, EFTUD2, SYT8, KDM5C, NOTCH1, LDLR, CNTROB, DDX54, PHRF1, NCLN, FARSA, POLR2F, SLC25A11, SLC25A6, GATAD2A, SYP, ARL2, SF3A2, ANKRD13D, USP21, ENO1, USF2, EED, DGKZ, FLNC, CDAN1, RGS19, RANGAP1, XRCC1, KIFC3, TATDN1, RUVBL2, PNKD, KHSRP, DHPS, RBM23, PRDM15, AP2A1, SMC1A, STAC3, HUWE1, NFE2L1, TPM4, NELFE, CACNB3, SGTA, TPCN1, SFSWAP, HPS1, NEFL, SEMA7A, NDUFS8, NADSYN1, RPL8, PIMREG, ZNF335, GTF2F1, MTSS1, JAG1, ARF1, WDR46, PIEZO2, CREB3, PHF2, KRT15, GNL2, GTF3C5, SLC16A3, ASF1B, MAP3K6, RPL28, MUTYH, LAMA5, DOCK5, GOLGA2, TRMT1, TMBIM1, EIF3C, PLEKHJ1, ELMOD3, TESK1, ZC3H12A, PFKM, SPTAN1, TRIM11, LMNB2, MADD, ZNF219, SMG9, RPS6KA1, DHRS3, PHGDH, INPP4A, RASA4, APBB3, NDRG2, TNS1, MCAM, PLEC, MAP4K2, TRAF7, DNM2, TSPOAP1, TOMM40, KIF1A, KRT14, SYVN1, RIPK4, IRF8, ST3GAL4, POLR1B, FRMD8, PLXNA3, PLD3, PDCD11, PHC2, WDR26, COPG1, PLCG1, OPLAH, PIGT, TRIM28, ABR, NCKIPSD, REXO1, CASKIN2, UGCG, RNPEP, MBOAT7, POLG, SLC38A10, HMOX2, THOC5, RCC1, ACAP3, PPP2R1A, COASY, LRP5, MMP14, VWA8, SLC39A1, PYCR2, RNF25, GOLGA8G, MLPH, ABCF1, TAOK2, FBXL19, RNF207, TRIP6, ZNF107, HAUS5, TRMT2A, HYPK, DGAT1, GRAMD1A, KIF21B, EXOC7, NSMF, TBC1D2, WRNIP1, CLU, PFKFB4, GPR135, RARA, ARFGAP3, CNOT3, ULK3, EIF3B, MLLT6, BRD8, BECN1, FUBP3, SBNO2, CENPM, CHCHD1, CUX2, HSPA8, LRRC45, CAMTA2, CD22, INTS1, ZNF385A, ARHGEF18, FCHO1, BSG, TLN1, TOMM40L, FADS3, MED12, KIF18B, DBNL, ATP2A3, ZYX, RMND5B, GCN1, PSMB10, TMEM94, PAPOLG, OSBP2, PACSIN3, PITPNM2, PDIA5, ADCY6, PTBP1, GRAMD1B, MACROH2A1, VMA12, SIDT2, RAD23A, ZSCAN22, NOL6, IKBKE, SLC9A7, AKR1A1, FKBP1A, GOLGA8A, SZT2, SNX8, ADCY7, LONP1, ELOVL1, VASP, DDX5, SEMA3B, PER1, TEDC2, ULK1, SHROOM3, SCRIB, U2AF2, CRABP2, HGS, ARHGEF2, ARHGAP30, MLXIPL, CHD8, PPP6R1, LRP1, RNF5, TMC6, BCAT2, SLC12A3, TBC1D24, RPS2, PKN3, MGAT5B, PISD, CPSF1, YY1, PFDN6, NLRC3, CELSR3, ADGRB2, MINK1, UHRF1, COL27A1, TCIRG1, PC, PRMT1, RUNX3, TNFRSF1A, ALDH2, FAT2, PDF, ATG2A, CPT1B, RPS19, CCNF, SAMD4B, MUC5B, NELFA, CYB5R3, AEBP1, CLCN7, SF3A1, COL18A1, AMOTL2, MGRN1, CAD, PTOV1, MED25, RAPGEFL1, DDR1, VWA5B2, ANKRD24, BLTP2, CORO1A, PFN1, TARS2, SREBF1, TBC1D17, C6orf132, TTC21A, ARPC1B, PIM3, ANAPC15, ADAMTS10, INTS11, PIEZO1, TONSL, NOTCH3, NXF1, CLDN11, CHD1L, UBTF, SYT12, TRIOBP, ECEL1, RNF216, IPO9, FBRSL1, MTMR3, METTL17, MYLIP, LLGL1, PCNX3, SLC7A5, RAD9A, P4HA2, PKM, MIIP, RECQL5, PTPN7, PPP5C, MYBPC3, FANCD2, PHLDB1, FBXO17, NOLC1, CALR, SLC35H1, CASTOR2, CTIF, MAST1, TPRA1, RNF114, CYLD, ESRP2, PLCB3, CASC3, RFX1, TIMM50, TRAF4, BCR, NBEAL2, HR, PLCD3, TNK2, NOP56, COPE, GGA3, PIAS3, TNS2, TANC1, MED24, TIMM10, MIDN, EEF1G, MAN1B1, JAG2, FAM50A, DVL1, OTUD7B, CELSR2, PRRC2A, SLC29A1, CENPO, HDAC1, ABCC10, AIP, EBNA1BP2, TNFRSF1B, EXOSC4, MYH9, CDK4, CAPN1, HSPG2, NOC4L, RIC8A, FXYD3, NRBP2, ATP6V0A1, RPL10A, SPAG5, N4BP3, HECTD4, ERBB2, USP20, COPB2, LAMA4, TMEM179B, GPR108, FLNA, DCXR, SHMT1, LASP1, DOK3, NCOR2, SARS2, ACADVL, TTN, POLM, PALD1, HMGA1, EZH1, HDAC5, BOP1, RRP9, PNPLA7, CARMIL2, CAMSAP3, PKD1, COL3A1, STAB1, ABHD16A, PTK2B, THRA, MGAT4B, DHX30

Column: pcbi.1004441.s010.xls-failed_criteria-gene_symbol
Genes (11): CIT, NRBP2, HDAC1, ATG4D, SARS2, AKR1A1, PITPNM2, KDM2B, CPT1B, FBXO17, FOXP4
